Paper: PMC12751341
Gene lists read by software from the paper's tables and supplementary files (Rummagene). Names were converted to human gene symbols, whatever the organism studied; row order is not kept.

Column: bctt-17-1341.nxml-Table_3-Genes
Genes (7): DAB2IP F2RL3 ETS1 CLDN1 CREB3L1 TXNIP SLFN12

Column: bctt-17-1341.nxml-Table_4-Genes
Genes (26): SYTL4 CERK PPP1R14B ATP2A2 BCKDK TNFSF13 HJURP TRA2A G6PD PRKCQ RASAL2 DSTYK RUNX1 SERPINE1 HSPA5 IMP3 ENAH BAIAP2L1 PGK1 LIN9 HMGA1 CXCL8 HORMAD1 PSMB5 CENPF ATAD3A
